Source: Rummagene, which extracts columns of genes from supplementary tables. Genes are given as human symbols even where the study used another organism, and not in the table's order.

Genes (5): TMEM18, FTO, TBC1D1, MC4R, SDCCAG8
Column: pone.0147904.s001.docx-0-Gene
Caption: TBC1D1 with 10kb 5’ and 3’ flanks to include potential regulatory regions were targeted (**S1 Table**)  Genetic regions (hg19/GRCh37) for NGS including the genes (largest transcript) of interest with additional 10kb flank.All analyzed genes (FTO, TMEM18, SDCCAG8, TKNS, MC4R, MSRA and TBC1D1) with regions covered.(DOCX)  Click here for additional data file

Paper: PMC4734691
